Gene lists read by software from the paper's tables and supplementary files (Rummagene). Names were converted to human gene symbols, whatever the organism studied; row order is not kept.

Genes (5): P2RX7, P2RY6, P2RX4, P2RY1, P2RX1
Column: fimmu-14-1244068.nxml--Receptor
Caption: USA, non-hydrolyzable ATP (ATPγS; 0.05-50 µM; 4080, Tocris, UK), or purinergic receptor antagonists (see **Table 1**)  Purinergic receptor antagonistsP2Y1P2Y6P2X1P2X4P2X7

Paper: PMC10579820
